Paper: PMC7136540
Gene lists read by software from the paper's tables and supplementary files (Rummagene). Names were converted to human gene symbols, whatever the organism studied; row order is not kept.

Column: fbioe-08-00255.nxml--Gene_name
Caption: by the direction of differential expression of the human homologs in the original analysis (**Table 3**)  Selected candidate genes and their functionsALG5ALG7BXI1DER1GOT1GSH2HUT1IRE1PSA1QRI1SEC24ATE1DPH2UTR4
Genes (9): ALG5, ATE1, DERL1, DPAGT1, DPH2, ERN1, GOT1, GSX2, SEC24B
